Source: Rummagene, which extracts columns of genes from supplementary tables. Genes are given as human symbols even where the study used another organism, and not in the table's order.

Genes (234): A2M, ACKR1, ACTA2, AGR2, AIF1, ALOX5, ALOX5AP, ANPEP, ANXA1, APOC1, APOD, APOE, AREG, BANK1, BCL2A1, C1QA, C1QB, C1QC, C1S, CA2, CALD1, CALML3, CAPG, CAPN8, CAV1, CCL3, CCL3L1, CCL4, CCL4L2, CCL5, CCN2, CD19, CD2, CD320, CD37, CD3D, CD3E, CD3G, CD52, CD7, CD74, CD79A, CD79B, CD83, CD8A, CD9, CFD, CLDN18, CLDN3, CLDN4, CLDN5, CLDN7, CLEC14A, CLU, COL15A1, COL1A1, COL1A2, COL3A1, COL4A1, COL4A2, COL6A2, CPA3, CRIP2, CSF1, CST7, CTSB, CTSE, CXCL14, CXCL5, CXCL8, CXCR4, CYP3A5, CYSTM1, DCN, DNAJB1, DUSP2, EGFL7, ENG, EPCAM, ETS1, EVL, FABP1, FBLN1, FCER1G, FCRLA, FTH1, FTL, FYN, G0S2, GATA2, GKN1, GKN2, GLUL, GNG11, GNLY, GZMA, GZMB, GZMH, GZMK, HCST, HDC, HLA-DMA, HLA-DMB, HLA-DPA1, HLA-DPB1, HLA-DQA1, HLA-DQB1, HLA-DRA, HLA-DRB1, HLA-DRB5, HPGDS, HSPG2, HYAL2, IFITM3, IGFBP5, IGFBP6, IGFBP7, IGLL5, IL1B, IL32, IL33R, IL7R, IRF8, JCHAIN, KIT, KLRB1, KRT14, KRT17, KRT18, KRT19, KRT5, KRT6A, KRT8, LAPTM5, LCK, LEPROTL1, LGALS4, LIPF, LMNA, LTB, LTC4S, LUM, LY9, LYZ, MDK, MEF2C, MFAP4, MGP, MLPH, MMP2, MS4A1, MS4A2, MS4A6A, MSMB, MUC1, MUC5AC, MUC6, MUCL3, MYL9, NAMPT, NFKBIZ, NHERF2, NKG7, NPDC1, NTS, PECAM1, PGA3, PGC, PHGR1, PLVAP, POSTN, PRAP1, PRF1, PRSS23, PSCA, PTPRC, RAMP2, RAMP3, RARRES2, RASEF, REG4, RGS5, RHEX, RNASE1, S100A14, S100A2, S100A8, S100A9, S100P, SARAF, SAT1, SERPINB3, SERPINE1, SERPINF1, SERPING1, SFN, SFRP2, SLC18A2, SLC24A3, SMIM14, SOCS1, SOD2, SOD3, SOX18, SPARC, SPARCL1, SPI1, SPINK1, SPINK4, SPINT2, SPP1, SULT1C2, SYTL2, TAGLN, TCL1A, TCN1, TFF1, TFF2, TFF3, TIMP1, TM4SF1, TNFAIP3, TNFRSF13C, TPM2, TPSAB1, TPSB2, TPSD1, TUBA1A, TYROBP, VIM, VPREB3, VSIG2, VWA5A, VWF
Column: elife-99337-supp1.xlsx-Table_S1-Unnamed_7

Genes (233): A2M, ACSL4, ACTA2, AGR2, AGR3, AKR1B10, ANPEP, ANXA1, ANXA10, AQP3, AREG, ARL14, ASCL2, ASS1, ATP5F1B, ATP5F1C, ATP5F1D, ATP5F1E, ATP5IF1, ATP5MC1, ATP5MC2, ATP5MC3, ATP5ME, ATP5MF, ATP5MG, ATP5MJ, ATP5MK, ATP5PB, ATP5PO, B3GNT7, BGN, C12orf75, C18orf32, C1S, CA2, CALD1, CCL11, CCL20, CCL4, CCL5, CCN1, CCN2, CCT2, CD320, CD55, CDC42EP5, CEACAM6, CENPW, CES2, CFD, CLDN18, CLDN3, CLDN4, COL1A1, COL1A2, COL3A1, COL4A1, COL6A1, COL6A2, COL6A3, COXFA4L3, CSTB, CTSE, CTSL, CXCL1, CXCL17, CXCL3, CXCL8, DCN, DMBT1, DPEP1, ELOB, FABP1, FABP2, FABP5, FDPS, FGA, FGB, FGG, FGL1, FN1, FURIN, FXYD3, FXYD4, G0S2, GDF15, GEM, GGH, GLIPR1, GNLY, GPX2, GZMB, H4C3, HMGCS1, HSPA1A, ICAM1, IFI27, INSL4, JPT1, JUP, KLK1, KLK8, KRT17, KRT18, KRT19, KRT20, KRT23, KRT6B, LAMB3, LCN2, LEFTY1, LGALS1, LGALS3, LGALS4, LUM, LYPD2, LYZ, MAP1B, MDK, MGP, MIA, MMP2, MSMB, MT1E, MT1F, MT1G, MT1H, MT1X, MUC13, MUC5B, MUCL3, MYDGF, MYL9, NAXE, NNMT, NOP53, NPW, NQO1, NR4A1, NR4A2, NTS, ODC1, OLFM4, PCK1, PDK4, PDZK1IP1, PGC, PHGR1, PHLDA1, PHLDA2, PI3, PIGR, PLA2G2A, PLAC8, PLK2, POSTN, PPP1R1B, PRAP1, PRSS22, PRSS23, PSCA, RACK1, RARRES2, RBP4, REG1A, REG1B, REG3A, REG4, RGS5, RHOV, RIMKLB, RPL13A, RPL27A, RPL7, RPS20, RPS29, RTRAF, S100A12, S100A14, S100A2, S100A6, S100A8, S100A9, S100P, SAA1, SCD, SELENOH, SELENOK, SERPINA1, SERPINA3, SERPINB3, SERPINE1, SERPINF1, SERPING1, SFN, SFRP2, SFTA2, SGK1, SLPI, SLX9, SOD3, SOX4, SPARC, SPARCL1, SPINK1, SPINK4, SPON2, SRD5A3, SRGN, TACSTD2, TAGLN, TCN1, TFF1, TFF2, TFF3, THBS1, TIMP1, TIMP2, TIMP3, TM4SF1, TM7SF2, TMC5, TMEM141, TMEM176A, TMEM176B, TPM2, TSPAN1, TSPAN8, TYROBP, UBD, VIM, VTN, WFDC2
Column: elife-99337-supp2.xlsx-Table_S2-Unnamed_7

Genes (211): ADH1C, ADIRF, AHNAK, AKR7A3, ALDH1A1, ALDOB, ANKRD36C, ANPEP, APOA1, APOA4, APOB, APOC3, AQP5, ATP4A, ATP4B, ATP5F1A, ATP5F1B, ATP5F1E, ATP5MC1, ATP5MC2, ATP5MC3, ATP5ME, ATP5MG, ATP5MK, ATP5PF, ATP5PO, AZGP1, B4GALNT3, BNIP5, BPIFB1, BTG2, C16orf89, C2CD4B, C3orf85, C6orf58, CACNA1A, CAMK2N1, CAPN8, CD74, CDC42EP5, CDHR5, CDKN1C, CEACAM5, CES1, CHGA, CHGB, CHIA, CKB, CLCA1, CLDN3, CLDN4, CLDN7, COX5A, COX7A2, COX7B, COXFA4, CPA2, CPE, CRYBA2, CXCL17, CXCL2, CYCS, CYP3A4, CYP3A5, DCXR, DDX60, DEPP1, DUOX2, ERO1B, FABP1, FABP2, FCGBP, FEV, G0S2, GAST, GHITM, GKN1, GKN2, GOLM1, GP2, GSN, GSTA1, HAP1, HEPACAM2, HES6, HLA-DPA1, HLA-DRA, HLA-DRB1, HSPA1A, HSPA1B, IDH2, IFI27, ITLN1, JCHAIN, KCNE2, KLK1, LCN2, LDHB, LGALS4, LGALS9B, LGALS9C, LIPF, LRRC26, LTF, LYZ, MDH1, MDK, MIA, MLPH, MPC1, MS4A8, MSMB, MT1E, MT1F, MT1G, MT1M, MT1X, MT2A, MUC1, MUC17, MUC2, MUC4, MUC5AC, MUC6, MUCL3, NME2, NR4A1, OLFM4, PAM, PCK1, PCSK1N, PDIA2, PGA3, PGA4, PGA5, PGC, PLAAT2, PPP1R1B, PRAP1, PRR4, PRSS2, PSAPL1, PSCA, RACK1, RARRES2, RASD1, RASEF, RBP2, RBP4, REG1A, REG3A, REG4, RFLNA, RNF213, RPL13A, RPL21, RPL23, RPL23A, RPL27, RPL27A, RPL31, RPL34, RPL35, RPL36A, RPL37A, RPL38, RPL39, RPL41, RPL7, RPLP2, RPS10, RPS11, RPS16, RPS20, RPS27, RPS29, S100A1, S100A10, SCG3, SCG5, SCGB2A1, SCGB3A1, SCGN, SELENOP, SERPINA1, SERPINA3, SH3BGRL3, SHISAL2B, SLC25A4, SLC25A5, SLC5A1, SLC5A5, SLC6A19, SOD3, SPINK4, ST6GALNAC1, SYTL2, TCN1, TFF1, TFF2, TFF3, TMPRSS15, TPH1, TTR, TUBA1A, UQCRB, UQCRQ, VILL, WFDC2, ZG16, ZG16B
Column: elife-99337-supp3.xlsx-Table_S3-Unnamed_7

Genes (386): ABHD17A, ACP5, ADAM19, ADGRG1, ADGRG3, ADRB2, AHNAK, ANKRD28, ANXA1, APMAP, APOBEC3G, AQP3, AREG, ASPM, ATF3, ATP5F1E, ATP5MC2, AUTS2, B3GNT7, BAG3, BATF, BIRC5, BTG3, C1orf21, CACYBP, CAPG, CARD16, CAT, CCL20, CCL3, CCL3L1, CCL4, CCL4L2, CCL5, CCNB2, CCR6, CCR7, CCR8, CD160, CD177, CD247, CD27, CD300A, CD3G, CD40LG, CD44, CD52, CD55, CD63, CD69, CD7, CD74, CD81, CD83, CD8A, CD8B, CDC20, CDK1, CDKN3, CEBPD, CENPF, CENPM, CHORDC1, CKLF, CKS1B, CKS2, CLDND1, CLEC2B, CLIC3, CMC1, CORO1B, CRTAM, CST7, CTLA4, CTSW, CX3CR1, CXCL13, CXCR4, CXCR6, CXXC5, DNAJA1, DNAJA4, DNAJB1, DNAJB4, DNPH1, DOK2, DPP4, DTHD1, DUSP1, DUSP2, DUSP4, DUSP5, DUT, EEF1A1, EFHD2, EGR1, EIF3E, ENTPD1, EOMES, ERN1, F2R, FABP5, FAM177A1, FAM3C, FCER1G, FCGR3A, FCRL6, FES, FGFBP2, FGR, FKBP11, FKBP4, FLNA, FOS, FOSB, FOSL2, FOXP3, FYB1, GADD45B, GAPDH, GEM, GK, GNA15, GNLY, GPR183, GSN, GSTP1, GZMA, GZMB, GZMH, GZMK, GZMM, H1-2, H1-4, H1-5, H2AC13, H2AZ1, H2AZ2, H4C3, HAVCR2, HLA-DPA1, HLA-DPB1, HLA-DQA1, HLA-DQB1, HLA-DRA, HLA-DRB1, HLA-DRB5, HMGB1, HMGB2, HMGN2, HOPX, HSP90AA1, HSP90AB1, HSPA1A, HSPA1B, HSPA6, HSPA8, HSPB1, HSPD1, HSPE1, HSPH1, ICOS, ID2, IER2, IER5L, IFI44, IFNG, IFNGR1, IL1R2, IL2RA, IL2RB, IL4I1, IL7R, IRF8, ITGA1, ITGAE, ITGB1, ITGB2, ITM2C, JAML, JUN, JUNB, JUND, KIR2DL4, KIR2DS4, KIR3DL1, KIT, KLF2, KLRB1, KLRC1, KLRC2, KLRC3, KLRD1, KLRF1, KLRG1, KRT81, KRT86, LAG3, LAIR2, LAT2, LDHB, LDLRAD4, LEF1, LIPF, LITAF, LMNA, LST1, LTB, LYAR, LYST, MAFF, MAGEH1, MAP3K8, MATK, MCM7, MCTP2, METRNL, MGAT4A, MKI67, MPG, MT-CO3, MT2A, MYBL1, MYOM2, NEU1, NFATC2, NFKBIA, NKG7, NOP53, NOSIP, NR4A1, NR4A2, NSMCE1, NUSAP1, OASL, ODF2L, PABPC1, PARP8, PBXIP1, PCDH9, PCLAF, PCNA, PELI1, PERP, PFKFB3, PGA3, PGC, PHLDA1, PIK3R1, PLAAT4, PLAC8, PLEK, PLIN2, PLPP1, PRF1, PRR5, PRSS23, PTGER2, PTGER4, PTMS, PTTG1, RACK1, RANBP1, RGS1, RHOB, RORA, RPL10A, RPL13, RPL13A, RPL21, RPL22, RPL23, RPL27A, RPL3, RPL31, RPL32, RPL34, RPL36, RPL36A, RPL38, RPL39, RPL4, RPL41, RPL7, RPL9, RPLP1, RPLP2, RPS10, RPS11, RPS18, RPS2, RPS20, RPS27, RPS29, RPS3A, RPS6, RPS8, RRM2, RUNX2, RUNX3, S100A4, S100A6, S1PR5, SAMD3, SARAF, SAT1, SCML4, SELL, SERPINH1, SESN1, SH2D1A, SH2D1B, SLC16A3, SMC4, SMIM3, SNAP47, SOD1, SOX4, SPINK2, SPOCK2, SPON2, SPRY1, SRRT, STMN1, TAGAP, TBC1D4, TBX21, TCF7, TFF2, THEMIS, TIGIT, TIPARP, TK1, TLE1, TMEM106C, TMEM123, TMIGD2, TMPO, TNF, TNFAIP3, TNFRSF18, TNFRSF25, TNFRSF4, TNFRSF9, TNFSF11, TNFSF13B, TNFSF14, TNFSF9, TOB1, TOP2A, TPI1, TPT1, TPX2, TRAT1, TSHZ2, TSPYL2, TUBA1B, TUBA4A, TUBB, TUBB4B, TXK, TXNIP, TYMS, TYROBP, UBB, UBC, UBE2C, UBE2S, UCP2, UPP1, VCAM1, VIM, XBP1, XCL1, XCL2, YWHAQ, ZBTB16, ZEB2, ZFAND2A, ZFP36, ZFP36L1, ZFP36L2, ZNF331, ZNF683, ZNRF1, ZWINT
Column: elife-99337-supp4.xlsx-Table_S4-Unnamed_7

Genes (252): A2M, ACP5, ACSL1, ACTB, ADAMDEC1, ANXA2, ANXA6, APOBEC3A, APOC1, APOE, AQP9, ARHGAP26, ATF3, BACE2, BIRC3, C12orf75, C1QA, C1QB, C1QC, C1orf122, CAMK1D, CCDC50, CCL17, CCL18, CCL19, CCL20, CCL22, CCL3, CCL3L1, CCL4, CCR7, CD163, CD1C, CD1E, CD300E, CD68, CD69, CD74, CD9, CFD, CLEC10A, CLIC3, CLU, CMTM2, CORO1A, COTL1, COXFA4L3, CPA3, CPD, CPVL, CRIP1, CSF1, CSF3R, CST3, CST7, CSTA, CSTB, CTSB, CTSC, CTSD, CTSL, CTSS, CTSZ, CXCL1, CXCL2, CXCL3, CXCL5, CXCL8, CXCR3, CXCR4, DAB2, DAPP1, DNASE1L3, DOCK4, DUSP5, EBI3, EREG, F13A1, FABP5, FCER1A, FCGR3B, FCGRT, FCN1, FGL2, FN1, FOLR2, FPR1, FSCN1, FTH1, FTL, G0S2, GAPDH, GATA2, GGTA1, GPNMB, GPR183, GRN, GRSF1, GZMB, HBEGF, HDC, HERPUD1, HLA-DMA, HLA-DMB, HLA-DPA1, HLA-DPB1, HLA-DQA1, HLA-DQA2, HLA-DQB1, HLA-DRA, HLA-DRB1, HLA-DRB5, HPGD, HPGDS, IDO1, IFI27, IFITM1, IFITM2, IL1A, IL1B, IL1R2, IL1RAP, IL1RN, IL32, IL33R, IL3RA, IL7R, INSIG1, IRF4, IRF7, IRF8, ITM2C, JAML, JCHAIN, KIT, LAD1, LAMP3, LAPTM4A, LDLRAD4, LGALS2, LGALS3, LGMN, LILRA4, LILRB5, LIPA, LITAF, LMNA, LSP1, LST1, LTB, LTC4S, LYVE1, LYZ, MAFB, MAOB, MARCKSL1, MCEMP1, MGLL, MIF, MMP12, MMP9, MRC1, MS4A2, MS4A4A, MS4A6A, MS4A7, MT1E, MT1F, MT1G, MT1H, MT1X, MT2A, MXD1, MZB1, NAMPT, NEDD9, NFKBIZ, NLRP3, NSMCE1, OLR1, PDE4B, PDK4, PELI1, PGA3, PLA2G7, PLAC8, PLD3, PLD4, PLTP, PPA1, PPBP, PPIF, PPP1R14A, PPP1R14B, PRDX1, PSAP, PTGDS, PTGS2, PTPRCAP, RAB9A, RAMP1, RETN, RHEX, RHOB, RIPOR2, RNASE1, RNF149, S100A12, S100A4, S100A8, S100A9, S100B, SCT, SELENOP, SERPINA1, SERPINF1, SLC11A1, SLC18A2, SLC24A3, SLC25A37, SLC40A1, SLCO2B1, SMCHD1, SMPD3, SOCS1, SOD2, SPIB, SPP1, STAB1, STXBP2, SYNGR2, TCF4, TCL1A, THBS1, TIMP1, TMEM176B, TNFAIP6, TPSAB1, TPSB2, TPSD1, TREM1, TREM2, TSC22D1, TSPAN13, TUBA1A, TUBA1B, TXN, UBD, UPP1, VCAN, VWA5A, YWHAH
Column: elife-99337-supp5.xlsx-Table_S5-Unnamed_7

Genes (163): ABCA8, ACTA2, ACTG2, ACTN1, ADH1B, ADIRF, ADM, AGT, ANGPTL4, APOD, ARHGDIB, BCAM, BMP4, C3, CCDC80, CCL11, CCL19, CCL21, CCN2, CCN5, CD36, CDKN1A, CFD, CH25H, CHI3L1, CKB, CLEC3B, CLU, CNN1, COL12A1, COL18A1, COL23A1, COL4A1, COL4A2, COL7A1, COX4I2, COXFA4, COXFA4L2, COXFA4L3, CRIP1, CRIP2, CSF3, CSRP1, CSRP2, CST1, CST3, CXCL1, CXCL14, CXCL3, CXCL5, CXCL6, CXCL8, DCN, DDIT4, DEFB1, DES, DSTN, ECRG4, EFEMP1, EMID1, EMILIN1, ENHO, EPAS1, F3, FABP4, FABP5, FAM162B, FBLN1, FBLN2, FHL1, FLNA, FRZB, FTH1, G0S2, GADD45B, GAPDH, GJA4, GPNMB, GSN, HHIP, HIGD1B, HSD17B2, IGFBP2, IGFBP3, IGFBP5, IGFBP6, IGFBP7, IL24, KCNMB1, LMOD1, LPP, LTBP1, MAP1B, MCAM, MFAP5, MGP, MGST1, MIF, MMP1, MMP3, MT1A, MT1E, MT1F, MT1M, MT1X, MT2A, MYH11, MYL6, MYL9, MYLK, MYO1B, MYOC, NBL1, NOTCH3, NPNT, NSG1, OGN, PCSK7, PDGFD, PDGFRA, PDGFRB, PDLIM3, PDPN, PI16, PLA2G2A, PLAC9, PLAT, PLAU, PLN, PLPP3, POSTN, PPP1R14A, PRELP, PTGDS, RACK1, RARRES1, RERGL, RGS5, SAA1, SFRP1, SFRP2, SLC16A3, SLPI, SMTN, SNCG, SOD2, SORBS1, SORBS2, STEAP4, SYNPO2, TAGLN, TINAGL1, TMEM158, TMEM176B, TNXB, TPI1, TPM1, TPM2, VCAN, VSTM2A, WFDC1, WFDC2, WNT4
Column: elife-99337-supp6.xlsx-Table_S6-Unnamed_7

Paper: PMC12173458
